Paper: PMC2958466
Source: Rummagene, which extracts columns of genes from supplementary tables. Genes are given as human symbols even where the study used another organism, and not in the table's order.

Column: IJHT2010-790539.nxml--Genes
Caption: The genes located within or adjacent to the these four loci are listed in **Table 4**  Genes located within or adjacent to the loci associated with CAD/MIPSRC1, CELRS2, MYBPHL, SORT1MIA3WDR12no recognized genesMRASPHACTR1MTHFD1LLPAp16/CDKN2A, p15/CDKN2B, p14/ARF, MTAP, ANRILCXCL123SH2B3MRPS6, SLC5A3, KCNE2
Genes (7): CXCL12 LPA MIA3 MRAS MTHFD1L PHACTR1 WDR12
